Paper: PMC8408158
Source: Rummagene, which extracts columns of genes from supplementary tables. Genes are given as human symbols even where the study used another organism, and not in the table's order.

Column: 41467_2021_25405_MOESM13_ESM.xlsx-Cell_line_PBL-1-Target_gene
Caption: of 1 were among the most significantly depleted shRNAs (Fig. 4a and Supplementary Data **10**)  Supplementary Data 10
Genes (763): ZFPM1, ACACB, PTGER1, IRF2, DGKA, GNAI2, GAB2, PDE3A, MYC, AKAP17A, BAG2, FOXN4, OCRL, PLCZ1, IRF3, BAG5, WDR6, HK2, PCK2, NUCLEOLIN, JAK2, DGKH, FOXB2, DFFB, FOXA1, SMURF1, NR4A3, FCGBP, PKLR, MAP3K5, MAPK9, ENDOG, FOXD1, ACSM3, TP53, RAD9A, SF1, AKAP9, PPP3CC, FOXJ1, KLHL9, DCTN2, TRIM28, GATA1, IRS4, DDIT4, PPP1R3B, PRPS1, UBB, CASP1, TBL1XR1, MORF4L2, MLST8, PIKFYVE, ETV6, CDK1, ALPP, LINGO2, STRADA, PHKG2, BLK, TNFRSF6B, CFLAR, VPS39, PHKB, TEK, GNAT1, INPP5A, SOS2, FOXO3, TRAF6, CD40LG, CR1, FOXI1, BIRC3, ATR, PTPA, EQTN, GSK3B, NAIP, MOAP1, GYS1, IFT74, MKNK2, IRS2, FOXJ2, FLT3, TOLLIP, GNAQ, PRKAG3, TCL1A, PHKG1, CBL, ITPR1, CDH1, IL1R2, MAPK8, PHKA2, BCL2L11, INSR, CYCS, CASP3, FOXF2, BCLAF1, FAT1, PTRH2, TSPAN5, KAT2B, GRAP2, HSPB1, PIK3R3, TCF4, PRKAB2, EIF3D, DFFA, BCL2L10, ZBED4, INPP4A, GNAI3, EIF4E, BAK1, ARHGEF5, ARTN, TNFRSF1B, KIF2A, HRAS, KRIT1, SERPINB4, ITPKA, EIF4EBP3, BCL6, PIK3C2A, PTGS2, IFNA1, TNFRSF10B, BCL2L1, PIP5K1C, PXN, CBLC, ABCA13, IMPA1, FOXC2, DMRTA1, RHEB, LAMA4, CASP8, PRKAG1, MAPRE3, AKT3, CALM1, ATG12, SOCS4, IMPA2, ULK3, CDC42, DGKD, RELA, TP63, PRUNE2, TYMS, BMF, CPT1A, GYS2, PIP5K1B, WDR12, CIAPIN1, TPTE, PLCD4, CDH7, ITPR3, COL1A2, INPP5E, MKNK1, TRAF1, NFKBIE, TLE3, FADD, EIF4B, PLCB2, ITPKB, IFNA8, BCL2A1, PRKCE, PMS2, PRKAR2A, PLAA, PRKAR1B, HSP90AA1, MDM2, CAB39L, DNAH11, PLCD1, HK3, FOXB1, UBA52, GNAT2, FOXF1, IFNA2, INPPL1, RHOQ, CRKL, GIMAP5, VDAC1, USP15, G6PC1, HSPA1A, RPS6, SLC2A4, FOXK2, FAS, COL5A2, CDKN2A, YWHAH, SHPK, ACTA1, MOB3B, TUBB3, HACD4, RIOK2, HSP90AB1, TPPP, NOTCH1, PABPN1, PTPRF, CALM3, RIOK1, PIK3CG, MAP2K2, TCF3, CTNNB1, AKIRIN2, PEX1, HRK, INPP5D, MAPK10, ZBTB17, SOCS2, BECN1, MKI67, EIF4G1, CHD2, TBL1X, RRAGB, ANKRD22, TNFRSF21, COL6A3, BNIP3, PRKD1, FOXN1, EIF4E1B, PTGER3, SERPINB8, SOD1, BBC3, FOXN3, PIK3R4, PAWR, GAGE1, PPP2R1A, ITPK1, HUWE1, FOXD4L3, PIK3CB, STEAP2, JAK1, ZBTB2, AKT2, TRAF3, STEAP1, PIK3R6, USP7, TNFRSF4, FOXN2, EIF4EBP2, PDPK1, DAXX, CISD2, INTS13, PRKCZ, GATA2, SLC25A13, TP73, TAL1, MLH1, PRKAB1, IGF1, BRAF, PPP1CA, DGKE, CDK14, PHLPP1, VAV1, RPS6KA2, AHR, ELAVL2, MALT1, MLANA, DGKQ, GNAS, IFNW1, DES, PIK3C2B, GNAI1, RICTOR, GCK, NMT2, FOXH1, IDH1, CAPN2, TMBIM6, TOMM20, CDS2, FBP2, TMEM100, CCND3, CASP4, TRAPPC9, HIF1A, SPEN, ALK, PIK3C3, AGAP4, FOXA2, HK1, RIPK1, DLG4, AVEN, CDC37, BIRC7, FOXP2, MTCP1, ULK2, PRKCA, ULK1, RPS6KB1, BCL3, PPP1R3C, ITM2B, IGF2, REV3L, PRKAA2, SPIB, MAP3K14, NFKBIA, XBP1, IRF6, SYNJ1, EPHB2, MCL1, SCAF11, FOXD3, APEX1, CALCR, ICAM1, MTOR, PPARG, TP53BP2, SMN1, PPP1R3A, IGF1R, FOXD2, OPN3, BTK, IRS1, CDKN1A, PLCE1, HTRA2, FOXS1, AIFM1, LTA, DYNC1I1, BMI1, CRK, STAT1, CEBPB, PTPN13, TRADD, EZH2, ROS1, SHC4, BACH2, VEGFD, FLOT2, MEX3D, NLRP1, RB1, FOXE1, IFNA10, PIDD1, DNMT3A, SQSTM1, FOXO1, RRAS, TRIM33, NES, BAD, IRF7, ESR1, LRRC19, AKT1S1, ASXL1, EXOC7, ITPR2, STAT3, TNFRSF11B, TNF, TNFRSF10C, SHC3, PRKN, FOXL2, PRKCI, CCND2, PYGL, PI4K2B, INPP5J, MS4A1, TLE4, DYNLL1, FOCAD, EIF4E2, MITF, CALML3, HEATR1, FOXQ1, GNA14, BIRC2, DGKB, ATP2A2, PDGFB, SPP1, EIF4EBP1, BCL2, CRADD, SORBS1, ZNF423, ATP2A3, FOXA3, PHKA1, BCL2L14, JAK3, IL15RA, VEGFC, ATP7B, RUNX1, LOX, MAGEA2, AKAP13, CRYAB, MEF2C, PMAIP1, NFKB1, PSEN1, SHH, TARP, IL5, PRKAA1, FOXI3, GNGT2, MAP3K1, FLOT1, FASLG, MAP2K4, PPP3CA, BCOR, YWHAB, PEA15, DYRK1B, SRRT, RAF1, KEAP1, PPP1CB, PIK3C2G, FKBP1A, PPP1R1B, YWHAZ, PRKACA, BDNF, RTN4, NOS2, RPS6KA6, STK38, CAB39, GADD45A, TNFRSF10D, EIF2AK2, CCND1, IFNB1, CASP10, TOP2B, MAPK11, BID, TNFRSF1A, PRR5, TRIM27, DGKI, PROX1, PIK3R5, FOXG1, PRKACB, CDK2, WIZ, GTPBP10, FOXE3, NRAS, FBXO10, PPP1CC, KRAS, INPP4B, WWTR1, BCAP31, PIK3CD, PARP1, UBL4A, ACACA, CDK4, PTPN1, PLCB1, FOXL1, PRKCG, PKMYT1, RPS6KA1, RPS6KB2, TNFRSF10A, ATCAY, RPTOR, PML, EFCAB7, CALM2, CBLB, IL1R1, CXCL10, IRF5, MAPK14, FOXJ3, F5, LIPE, INPP5K, SPNS1, BLID, TNFSF10, PPP1R9A, FOXD4L6, HSP90B1, SYNJ2, YY1, IFNA5, LMTK2, TUSC1, BRCA1, MTAP, AIFM2, PIP4K2A, TCF12, ITLN1, TNFRSF11A, INPP5B, APAF1, MAP2K1, BAG6, KIT, SMN2, SLC49A4, VEGFB, PI4KA, RAPGEF1, SFN, BNIP1, PLCG2, FOXC1, TLE1, MSH2, JUN, TRIP10, CEBPA, PCK1, XIAP, ACAN, PDE3B, SHC2, FKBP8, CREBBP, MAPK3, BNIP2, CASP6, BCL2L15, NFKBIB, SH2B2, CLCN2, PLCB3, ZFP36L1, CENPF, DIABLO, MSH6, PLCB4, CASP9, PLCG1, IRF4, PRDM1, PRF1, GSK3A, FOXD4, ARID1A, ZMIZ1, GNAO1, CASD1, BIRC6, IFNA6, CDIPT, PIP4K2B, PPP1R3D, RRAGA, TRIM32, TERT, GNA11, AMBRA1, BNIP3L, MYD88, YWHAE, LGALS3, INPP1, AKT1, PPP2R5A, FASN, ELK1, IFNA21, PRKAR2B, RPS6KA3, XPO5, FBP1, HELLS, DAPK1, PI4K2A, PIP4K2C, HJURP, IRAK1, PDK1, CDS1, GOLGA6A, PTK2, MAPK1, MET, COL6A6, PIK3R2, KDM6B, CAPN1, PIN1, FOXM1, IRF1, CASP2, FOXP4, NOS1, PPARGC1A, IPPK, TYK2, PRKAG2, GZMB, CD5, FOXP1, CHUK, EGF, CDKN2B, DGKZ, PDCD4, MDM4, HNRNPD, SHC1, DEPTOR, PYGB, BCL2L13, PGF, CAV1, GNG11, WNT1, VPS50, YWHAQ, TSC2, PIK3CA, GRAP, PYGM, FOXI2, VDAC2, CSF1R, USP11, BNIPL, PPID, PRKCB, EGFR, SOCS3, TSPAN14, NMRK2, GRB2, ENG, GNB5, NR4A1, RRAS2, DGKG, PRKAR1A, TNPO1, FGFR3, GNGT1, CASP7, RBL2, TRAF2, UBC, PI4KB, PIP5K1A, MADD, TLE2, BIK, FOS, FN3K, FOXP3, YWHAG, STK11, MLLT3, CDKN1B, PRKX, FOXO4, SERPINA4, IDH2, GRN, BOK, TSC1, FBXW7, MSH3, HKDC1, ABL1, IFNE, BIRC5, BAG3, TP53AIP1, SOCS1, PLCD3, FOXK1, BCL2L12, FLG, RUNX3, BCL2L2, FOXR2, SRC, PPP2CA, VPS11, SERPINB3, SREBF1, NOS3, KDM6A, PTEN, TRRAP, CCNE1, PIK3R1, GET4, FETUB, IKBKB, S1PR1, IKBKG, SLC24A2, SERPINB5, AGAP5, CCNE2, PAPPA, BFAR, SOS1, IGFBP1

Column: 41467_2021_25405_MOESM8_ESM.xlsx-Mutated_genes-Unnamed_5
Caption: detected recurrent mutations activating the JAK-STAT pathway. Most frequently, we found STAT3 mutations in 2**5**  Supplementary Data 5
Genes (57): FMN1, MUC17, FAT4, TP53, PKD1L2, STAT3, IGLL5, SPG11, HMCN1, ATXN3, VPS13C, DCHS2, FAT1, MUC3A, MUC16, LRP1B, KRAS, OBSCN, TTN, CFAP44, MUC19, FAT3, ZFHX3, FLG2, EYS, F5, FSIP2, XIRP2, NRAS, DST, ASH1L, TET2, NEB, RP1L1, FLG, MUC5AC, PCLO, ADGRV1, RYR3, ATN1, MUC22, MYC, LTB, GSDME, AHNAK2, LRTM3, DNAH11, NUP205, MUC2, DNHD1, BRAF, USF3, DNAH17, MUC4, CAMSAP1, NBPF1, HTT

Column: 41467_2021_25405_MOESM9_ESM.xlsx-Targeted_resequencing_results-Unnamed_1; 41467_2021_25405_MOESM9_ESM.xlsx-Regions_covered_by_validation-Gene
Caption: our defined threshold of 10%. A total of nine mutations (three mutations with AF 10–1**6**)  Supplementary Data 6
Genes (6): BRAF, TET2, KRAS, TP53, STAT3, NRAS

Column: 41467_2021_25405_MOESM10_ESM.xlsx-PBL_CNAs-Unnamed_28
Caption: copy number alterations and identified SCNAs using GISTIC v2.0.2315 (Fig. 2 and Supplementary Data **7**)  Supplementary Data 7
Genes (14): IGK, MET, RPL5, CDKN2A, IGH, IRF4, HNRNPA2B1, MSI2, FAT1, PTPRC, H3-3A, IGL, FCRL4, FHIT

Column: 41467_2021_25405_MOESM10_ESM.xlsx-COSMIC_Cancer_Census-GeneSymbol
Caption: copy number alterations and identified SCNAs using GISTIC v2.0.2315 (Fig. 2 and Supplementary Data **7**)  Supplementary Data 7
Genes (34): DDX6, CBL, P2RY8, MLLT11, CDC73, SETDB1, FH, MAP2K4, PAFAH1B2, H3-3A, ARNT, PTPRC, CRLF2, TPR, IGH, IGL, RPL5, FHIT, MET, FOXR1, IGK, CDK6, MSI2, HNRNPA2B1, IRF4, RGS7, FCRL4, FAT1, ARHGEF12, CDKN2A, KMT2A, BCL9L, GAS7, AKAP9

Column: 41467_2021_25405_MOESM10_ESM.xlsx-COSMIC_Cancer_Census-TranslocationPartner
Caption: copy number alterations and identified SCNAs using GISTIC v2.0.2315 (Fig. 2 and Supplementary Data **7**)  Supplementary Data 7
Genes (9): ETV6, ETV1, CRLF2, HMGA2, IGH, BRAF, KMT2A, HOXA9, MLLT10
